Source: Rummagene, which extracts columns of genes from supplementary tables. Genes are given as human symbols even where the study used another organism, and not in the table's order.

Genes (59): AKT1, ARHGEF7, BATF, BHLHE41, CBFB, CREB1, EOMES, ETS1, EZH2, FAS, FLT3LG, FOXO1, FOXP3, GATA3, GFI1, HLX, HOXA9, IFNG, IKBKB, IKZF1, IL10, IL2, IL21, IL22, IL23R, IL27, IL2RA, IL4, IL6, IL9, IRAK1, IRF1, IRF4, JUN, JUNB, KLF10, MTOR, PAX5, PHLPP1, POU2AF1, PPARG, RELB, RIOX2, RUNX1, RUNX3, SOCS1, SOCS2, SOCS3, SOCS5, SP1, SPI1, STAT1, STAT3, STAT4, STAT6, TBX21, TCF12, TGFB1, TSC22D3
Column: Data_Sheet_1.CSV--Source
Caption: Supplementary Data Sheets **S1**  References of the CD4+ T cell regulatory network  Click here for additional data file

Genes (53): AKT1, BACH2, BATF, BHLHE41, CD28, CTLA4, EBF1, EOMES, FLI1, FLT3, FOXO1, FOXP3, GATA3, GFI1, GZMB, ICOS, IFNG, IFNGR1, IL10, IL12RB2, IL13, IL17A, IL17F, IL2, IL21, IL23R, IL2RA, IL4, IL4R, IL6, IL6R, IL9, IRF4, JUN, KLF10, MTOR, PAX5, PHLPP1, PPARG, RUNX1, RUNX3, SMAD3, SOCS1, SOCS2, SOCS3, SOCS5, STAT1, STAT3, STAT4, TBX21, TCF7, TGFB1, TNF
Column: Data_Sheet_1.CSV--Target
Caption: Supplementary Data Sheets **S1**  References of the CD4+ T cell regulatory network  Click here for additional data file

Genes (11): BCL6, FOXP3, GATA3, IFNG, IL10, IL2, IL21, IL4, IL9, TBX21, TGFB1
Column: Data_Sheet_2.CSV--targets
Caption: Supplementary Data Sheets S1, **S2**  Boolean rules of the CD4+ T cell regulatory network  Click here for additional data file

Paper: PMC6089340
